Paper: PMC12480582
Source: Rummagene, which extracts columns of genes from supplementary tables. Genes are given as human symbols even where the study used another organism, and not in the table's order.

Column: 41597_2025_5837_MOESM1_ESM.pdf-3-Code_2
Genes (8): C4B CALR COX5A DKK1 F2 SI STS UCK2
